Gene lists read by software from the paper's tables and supplementary files (Rummagene). Names were converted to human gene symbols, whatever the organism studied; row order is not kept.

Genes (5): DKK3, SFRP5, DKK4, IGFBP4, DKK1
Column: v1.xml-Table_2-Antagonist

Genes (5): SFRP1, IGFBP4, DKK1, SOST, SFRP4
Column: v1.xml-Table_3-Antagonist

Paper: PMC7616886
